Source: Rummagene, which extracts columns of genes from supplementary tables. Genes are given as human symbols even where the study used another organism, and not in the table's order.

Genes (52): FTO, SETD1B, DNMT3A, YTHDF3, METTL16, KMT2B, TET3, YTHDF2, RBMX, ZC3H13, VIRMA, SETD1A, TDG, UNG, FMR1, KDM5C, YTHDC2, MECP2, ALKBH5, HNRNPC, DNMT1, MBD1, ZBTB38, YTHDF1, KDM5D, METTL14, MBD4, MBD2, LRPPRC, NTHL1, RBM15B, KMT2A, IGF2BP3, ZBTB33, TET1, IGF2BP2, UHRF1, YTHDC1, DNMT3B, PRDM9, RBM15, SMUG1, MBD3, METTL3, IGF2BP1, WTAP, KDM5A, HNRNPA2B1, UHRF2, TET2, KDM5B, ZBTB4
Column: medi-104-e41795-s001.xlsx-Table_S2-Table_S2_DNA_RNA_and_histone_methylation_modification_regulators

Paper: PMC11922407
